Paper: PMC8197919
Gene lists read by software from the paper's tables and supplementary files (Rummagene). Names were converted to human gene symbols, whatever the organism studied; row order is not kept.

Column: cancers-13-02704.nxml--Gene
Caption: variants were identified in 32 of 138 European ancestry patients (23%). Table 1 and **Table 2**  Potentially pathogenic variants in the Chinese datasetgnomAD Genomes EAS cATP8B2LRP2PDK1TCF7L1TBXTEXT1SUFUEXT2COL2A1TSC2ACACA
Genes (11): ACACA ATP8B2 COL2A1 EXT1 EXT2 LRP2 PDK1 SUFU TBXT TCF7L1 TSC2
